Gene lists read by software from the paper's tables and supplementary files (Rummagene). Names were converted to human gene symbols, whatever the organism studied; row order is not kept.

Genes (41): ARG1, CCL17, CCL24, CD40LG, CERK, CHN2, COL1A2, COL3A1, CSF2, CSF3, CSF3R, CXCL10, CXCL11, CXCL9, DSP, EGFR, GAS7, GBP1, HRH1, IL10, IL15RA, IL17A, IL1RN, IL32, IL4, IL6, IL6R, MAP2K6, MAP2K7, MAP3K2, MAPK10, MAPK8, MERTK, MTOR, NFKB1, PIK3R2, RHOA, SRC, TGFB1, TNF, ZEB2
Column: ijms-18-00194.nxml--Category
Caption: immune microenvironment, including ARG1, CCL17, CCL24, CSF2, CXCL11, GAS7, IL1RN, IL4, IL6, and NFKB1 (**Table 3**)  Most significant correlations of OSM expression with cancer-related genes in ER-negative/HER2-negative breast cancers (n = 262)Macrophage function and immune responseARG1CCL17CCL24CD40LGCERKCHN2CSF2CSF3CSF3RCXCL9CXCL10CXCL11GAS7GBP1HRH1IL1RNIL4IL6IL6RIL10IL15RAIL17AIL32MERTKNFKB1TNFEMT, EGF signaling and downstream pathwaysCOL1A2COL3A1DSPEGFRMAP2K6MAP2K7MAP3K2MAPK8MAPK10MTORPIK3R2RHOASRCTGFB1ZEB2

Paper: PMC5297825
